Paper: PMC7968735
Gene lists read by software from the paper's tables and supplementary files (Rummagene). Names were converted to human gene symbols, whatever the organism studied; row order is not kept.

Column: pgen.1009254.s019.xlsx-Sheet1-S10_Table_Genes_overlapping_between_FUMA_and_MAGMA
Caption: Overlapping genes from these were used to assemble a list of aerodigestive SqCC genes (**S10 Table**)  Genes overlapping between FUMA and MAGMA analyses.(XLSX)  Click here for additional data file
Genes (39): ADAMTS7 BABAM1 CATSPER2 CHEK2 CHRNA3 CHRNA5 CHRNB4 CLPTM1L FOXM1 H1-5 H2BC13 H2BC15 H2BC4 H2BC5 H4C8 HFE HYKK IREB2 KDM4A LRRN2 MDM4 OR2B2 PGBD1 PSMA4 RAD52 SLC17A1 SLC17A2 SLC17A3 STRC TMEM237 TRIM38 USHBP1 WNK1 XBP1 ZKSCAN3 ZKSCAN4 ZSCAN12 ZSCAN31 ZSCAN9

Column: pgen.1009254.s019.xlsx-Sheet1-Unnamed_1
Caption: Overlapping genes from these were used to assemble a list of aerodigestive SqCC genes (**S10 Table**)  Genes overlapping between FUMA and MAGMA analyses.(XLSX)  Click here for additional data file
Genes (42): ADAMTS7 BABAM1 CATSPER2 CHEK2 CHRNA3 CHRNA5 CHRNB4 CLPTM1L FOXM1 H1-5 H2AC14 H2BC13 H2BC15 H2BC5 H3C3 H4C1 H4C13 H4C8 HFE HYKK IREB2 KDM4A LRRN2 MDM4 OR2B2 PGBD1 PSMA4 RAD52 SLC17A1 SLC17A2 SLC17A3 STRC TMEM237 TRIM38 USHBP1 WNK1 XBP1 ZKSCAN3 ZKSCAN4 ZSCAN12 ZSCAN31 ZSCAN9

Column: pgen.1009254.s016.xlsx-Sheet1-Unnamed_1
Caption: (S6 Table) for disease/phenotype associations and the COSMIC catalogue for cancer somatic mutation information (**S7 Table**)  Aerodigestive loci genes with somatic mutations.Genes within SqCC new loci with somatic mutations in the COSMIC catalogue. (release v90, 5th September 2019).(XLSX)  Click here for additional data file
Genes (13): ABHD8 CASP8 CDK15 DDA1 DNAJC18 FLACC1 IL12RB1 MDM4 OCEL1 PPIL3 STING1 TMEM237 TMEM81

Column: pgen.1009254.s018.xlsx-Sheet1-S9_Table_Aerodigestive_SqCC_results_from_the_FUMA_SNPs_to_genes_mapping
Caption: To map individual SNPs to genes we used the Functional Mapping and Annotation (FUMA, **S9 Table**)  Aerodigestive SqCC results from the FUMA SNPs to genes mapping.(XLSX)  Click here for additional data file
Genes (144): ABHD8 ABT1 ADAMTS7 ADH1B ADH5 ANKLE1 BABAM1 BLOC1S2 BRCA2 BTN1A1 BTN2A1 BTN2A2 BTN3A1 BTN3A2 BTN3A3 C4orf17 CARMIL1 CATSPER2 CCDC117 CHEK2 CHRNA3 CHRNA5 CHRNB4 CHUK CLPTM1L CWF19L1 CYP2A6 DBH DNAJC18 ECSCR ERLIN1 FAM114A1 FOXM1 FRY GABBR1 GPX5 GPX6 H1-1 H1-2 H1-3 H1-4 H1-5 H1-6 H2AC1 H2AC11 H2AC13 H2AC6 H2AC7 H2BC1 H2BC11 H2BC13 H2BC15 H2BC4 H2BC5 H3C12 H3C4 H4C11 H4C3 H4C8 HEPHL1 HFE HMGN4 HSCB HYKK IREB2 ITFG2 KDM4A LRRN2 MAS1L MDM4 MORF4L1 MPP4 MRPL34 N4BP2L1 NKAPL NWD2 OR10C1 OR11A1 OR12D3 OR14J1 OR2B2 OR2B3 OR2B6 OR2H1 OR2H2 OR2J1 OR2J2 OR2J3 OR2W1 OR5V1 PANX1 PDIA3 PDS5B PGBD1 PGCKA1 PGM2 PIK3C2B PKD2L1 POM121L2 PRSS16 PSMA4 PTPRF PTTG2 RAD52 RELL1 SCAND3 SCGN SLC17A1 SLC17A2 SLC17A3 SLC17A4 ST3GAL3 STING1 STRC TBC1D1 TERT TLR1 TLR6 TMEM237 TRIM27 TRIM38 TRMT10A TTC28 TULP3 UBD USHBP1 WNK1 XBP1 XCL2 ZAR1L ZKSCAN3 ZKSCAN4 ZKSCAN8 ZNF165 ZNF184 ZNF311 ZNF322 ZNF391 ZNRF3 ZSCAN12 ZSCAN16 ZSCAN23 ZSCAN31 ZSCAN9

Column: pgen.1009254.s018.xlsx-Sheet1-Unnamed_1
Genes (170): ABHD8 ABT1 ADAMTS7 ADH1B ADH5 ANKLE1 BABAM1 BLOC1S2 BRCA2 BTN1A1 BTN2A1 BTN2A2 BTN3A1 BTN3A2 BTN3A3 C4orf17 CARMIL1 CATSPER2 CCDC117 CHEK2 CHRNA3 CHRNA5 CHRNB4 CHUK CLPTM1L CWF19L1 CYP2A6 DBH DNAJC18 ECSCR ERLIN1 FAM114A1 FOXM1 FRY GABBR1 GPX5 GPX6 H1-1 H1-2 H1-3 H1-4 H1-5 H1-6 H2AC1 H2AC11 H2AC13 H2AC14 H2AC15 H2AC16 H2AC17 H2AC4 H2AC6 H2AC7 H2AC8 H2BC1 H2BC11 H2BC13 H2BC14 H2BC15 H2BC17 H2BC3 H2BC5 H2BC9 H3C1 H3C10 H3C11 H3C12 H3C2 H3C3 H3C4 H3C6 H3C7 H3C8 H4C1 H4C11 H4C12 H4C13 H4C2 H4C3 H4C4 H4C5 H4C6 H4C7 H4C8 HEPHL1 HFE HMGN4 HSCB HYKK IREB2 ITFG2 KDM4A LRRN2 MAS1L MDM4 MORF4L1 MPP4 MRPL34 N4BP2L1 NKAPL NWD2 OR10C1 OR11A1 OR12D2 OR12D3 OR14J1 OR2B2 OR2B3 OR2B6 OR2H1 OR2H2 OR2J1 OR2J2 OR2J3 OR2W1 OR5V1 PANX1 PDIA3 PDS5B PGBD1 PGCKA1 PGM2 PIK3C2B PKD2L1 POM121L2 PRSS16 PSMA4 PTPRF PTTG2 RAD52 RELL1 SCAND3 SCGN SLC17A1 SLC17A2 SLC17A3 SLC17A4 ST3GAL3 STING1 STRC TBC1D1 TERT TLR1 TLR6 TMEM237 TRIM27 TRIM38 TRMT10A TTC28 TULP3 UBD USHBP1 WNK1 XBP1 XCL2 ZAR1L ZKSCAN3 ZKSCAN4 ZKSCAN8 ZNF165 ZNF184 ZNF311 ZNF322 ZNF391 ZNRF3 ZSCAN12 ZSCAN16 ZSCAN23 ZSCAN31 ZSCAN9

Column: pgen.1009254.s012.xlsx-Sheet1-Unnamed_1
Caption: quantitative trait (eQTL) analyses with normal lung tissues from the multicenter Lung Microarray Study (**S3 Table**)  Lung Cis-eQTLs for aerodigestive SqCC loci.Cis-eQTLs for novel SqCC loci in the lung Microarray eQTL study datasets.(XLSX)  Click here for additional data file
Genes (6): CDK15 DDA1 IL12RB1 OCEL1 PPIL3 TMEM81

Column: pgen.1009254.s013.xlsx-Sheet1-Unnamed_2
Caption: multiple public genomic annotation databases. The Genotype-Tissue Expression (GTEx) for lung and esophageal eQTLs (**S4 Table**)  Cis-eQTLs and cis-sQTLs for new SqCC loci.Lung and esophageal Cis-eQTLs and cis-sQTLs in the GTEx catalog V8 for new SqCC loci.(XLSX)  Click here for additional data file
Genes (9): ABHD8 BABAM1 DNAJC18 LRRN2 MDM4 NR2F6 PROB1 SLC23A1 STING1

Column: pgen.1009254.s017.xlsx-Sheet1-S8_Table_Significant_results_from_the_gene-baseda_aerodigestive_SqCC_association_analysis
Caption: analysis (GWGAS) of the SqCC meta-analyses results using MAGMA (Multi-marker Analysis of GenoMic Annotation)[20] (**S8 Table**)  Significant results from the gene-based aerodigestive SqCC associations.Analyses performed with MAGMA with 18669 protein-coding genes.(XLSX)  Click here for additional data file
Genes (42): ADAMTS7 BABAM1 BRAP CATSPER2 CHEK2 CHRNA3 CHRNA5 CHRNB4 CLPTM1L FOXM1 H1-5 H2BC13 H2BC15 H2BC4 H2BC5 H4C8 HFE HYKK IREB2 KDM4A LRRN2 MDM4 NDUFAF6 OR2B2 PGBD1 PPIP5K1 PSMA4 RAD52 SLC17A1 SLC17A2 SLC17A3 STRC TMEM237 TRIM38 USHBP1 WNK1 XBP1 ZKSCAN3 ZKSCAN4 ZSCAN12 ZSCAN31 ZSCAN9

Column: pgen.1009254.s017.xlsx-Sheet1-Unnamed_1
Genes (45): ADAMTS7 BABAM1 BRAP CATSPER2 CHEK2 CHRNA3 CHRNA5 CHRNB4 CLPTM1L FOXM1 H1-5 H2AC14 H2BC13 H2BC15 H2BC5 H3C3 H4C1 H4C13 H4C8 HFE HYKK IREB2 KDM4A LRRN2 MDM4 NDUFAF6 OR2B2 PGBD1 PPIP5K1 PSMA4 RAD52 SLC17A1 SLC17A2 SLC17A3 STRC TMEM237 TRIM38 USHBP1 WNK1 XBP1 ZKSCAN3 ZKSCAN4 ZSCAN12 ZSCAN31 ZSCAN9
